Paper: PMC13589358
Gene lists read by software from the paper's tables and supplementary files (Rummagene). Names were converted to human gene symbols, whatever the organism studied; row order is not kept.

Column: v1.xml-Table_1-Gene
Genes (5): BRAF, EGFR, KRAS, NRAS, PIK3CA
